Source: Rummagene, which extracts columns of genes from supplementary tables. Genes are given as human symbols even where the study used another organism, and not in the table's order.

Genes (17): S100A9, AKR1C1, RTKN, MPDZ, ZNF280C, ALDH3A1, DEFA3, PRICKLE2, LTF, MPO, AKR1C2, ADH7, CAMP, S100A12, AKR1B15, AKR1C3, AKR1B10
Column: 41467_2019_11452_MOESM10_ESM.xlsx-Top_proteins_by_subtype-Inflamed_A
Caption: Padj ≤ 0.05, including MPO, DEFA1, DEFA3, LTF, ELANE, MMP9, and RETN (Supplementary Data **7**)  Supplementary Data 7

Genes (14): CHRAC1, MUC2, ADH1B, AGER, ADH1A, SFMBT1, KANK1, NAPSA, SFTPA1, FHL2, TOE1, FN1, ADH1C, MARCKSL1
Column: 41467_2019_11452_MOESM10_ESM.xlsx-Top_proteins_by_subtype-Inflamed_B
Caption: Padj ≤ 0.05, including MPO, DEFA1, DEFA3, LTF, ELANE, MMP9, and RETN (Supplementary Data **7**)  Supplementary Data 7

Genes (1051): MCM5, TGFB3, MTCP1, CKAP5, CDK6, GPT, HIRA, ANKRD17, STRAP, BRPF1, CCNA2, KCNK16, CHD4, HTATSF1, FUBP1, FOXI3, UBC, PINK1, FKBP2, RAB36, PRKRA, SUPV3L1, ARHGAP21, PI4KB, CASP8AP2, PUF60, PPP1R10, PDAP1, SMU1, HOXB13, RDH16, LGALS2, PRP4K, PNPT1, FGFR1, MAST2, DCAF4L1, KDM6A, DHX37, HSD17B10, PRPF19, ATP6V1A, EIF3B, ADGRL3, POLM, IDI2, CSNK1A1, BRD7, UBP1, YES1, CDC42, RHOU, RNF20, RBM39, PTGER4, EIF4G1, MAP3K4, TSSK2, MAT2A, AFF3, GAK, RAB5A, LIG1, KIF21A, PRMT5, SMC2, SNRPB2, DAD1, ULK3, CCNB3, PPP1R12A, XAB2, TAF4B, SRSF7, LBX1, UBA2, MAGEC2, NRBP1, ELL, BUB3, FOXP4, PSMA4, RPA1, SEC13, U2SURP, U2AF1, RABL3, CBLN3, RAB24, NELFE, TSC22D4, ACOX3, MED9, RPS18, VARS1, PSMC6, ANAPC1, MUS81, ID2, CALM2, MAPK3, RAD17, MMP14, SMURF1, CYBC1, SLC7A1, GSR, SMAP1, NOTCH3, EBPL, EGR3, WNT2B, DDX6, KLHL1, PGR, LAX1, CDH1, EIF2S2, SMARCA4, CXCL14, PCM1, VPS72, ACACB, SKP1, FGD1, UBE2D3, MTOR, BARD1, VPS4A, PKMYT1, PRDM7, DDX47, SELP, GNAI1, CHRNB1, CCIN, CTNNBL1, SOD1, PPIE, CITED1, MED7, POLD1, UBASH3A, SSH3, NVL, XRCC5, TK1, IRS4, PODNL1, ABI1, CYP26A1, ATP6V1B2, EIF3I, RHOA, LMNA, KAT8, TBX20, MAP4K2, APTX, SLC7A8, NEUROG1, SFN, SUMO2, SEMA6A, XRRA1, CXXC1, PDE4A, HELQ, INO80, HS3ST4, NACA, CDC27, CDC6, DIMT1, EDC4, AHCTF1, RAPGEF1, CARS1, USF1, BPTF, CTR9, NBEAL1, IRS1, NR1H2, RUVBL1, SYMPK, UBE2I, CPEB2, F11R, NSMCE1, RYK, SKIC8, JUN, AP2S1, ARHGAP24, PTBP1, DDX54, SIN3A, CCND3, AIFM1, POLR2D, PIK3CA, GMNN, POLE2, PCNA, MED17, AFG2B, FOXM1, FCGRT, CLTC, TSPAN5, PEX6, ABCB7, CBFA2T2, CAMKV, YME1L1, TIAL1, SLC34A1, MAGED2, URI1, NCOR2, TP63, ASTN2, ACTB, SPAST, FCHSD2, DDX5, MYBL2, CHRNA10, DAZAP1, FGD3, CYP4B1, PRPF4, BUB1, TMEM170B, CACNA1B, OCLN, XPO1, LRPPRC, ZFP36L1, PTPN11, APMAP, PRKCA, NMNAT3, MED28, PDGFRA, LEF1, RACGAP1, MED4, MSLN, IGSF1, CA9, MUC1, UBTD1, CNGB1, CDC23, PRR5L, HOXB3, SUPT5H, TBX1, CXCL12, TLE3, PSMC5, GUCY2D, E2F1, DRD1, FZR1, ATOH8, PRIM1, TACC3, ATP5F1A, MBD2, KNL1, HCFC1, LRP5, CDC25B, WDR5, PDZRN4, PPP2R1A, BTNL9, TTC1, RAN, GPN3, WNT8B, CDK1, PSMB5, INCENP, TACR1, TRA2B, CDK2, MED6, PLAUR, SNRNP70, CACNB4, LDHB, PMP2, LRRC4, PPP1CC, SLCO4A1, EIF4A2, COPS6, OR2T4, ITGB5, OGT, CR2, PPWD1, RANBP2, ANAPC4, ULK4, GTF3A, RBM47, PLRG1, UPF2, CAMK1D, CCRL2, MAGEE1, CA6, KIF23, ACIN1, GPR37, RFC1, GRTP1, CD2, SLC13A2, UTP4, TOP1, GNL2, FIP1L1, CDK11B, MARK3, MAPK4, ATP2B4, MCM3, KCNV1, RAP2C, DAPP1, WDR82, ABCD2, FCSK, KRAS, HOXD1, DDX20, ARL2, GREB1, RBM19, DDR1, SDHAF2, RAF1, HSD17B11, LHX2, CLCN5, LRRC8B, NR2C2, AKAP10, TLN1, SERPINA10, WNT8A, OPRD1, UBE2N, RAB20, UBA1, ZMYM2, BDH1, ILK, PHIP, SSB, FGF14, MAPK10, CTNNB1, EIF3G, COPS7B, RAP1GDS1, MCM9, ADGRF5, SARNP, GJB2, KCTD18, SMNDC1, DDX4, GRK4, DSC2, PRKG2, MPP4, EP400, CCNE2, PRODH2, SH2D1A, FBXO10, PDE6A, PARP2, EPHB4, LRRC34, RNPS1, SVEP1, CSNK1G3, COPS4, ZNF148, ZNG1A, RNF113A, MCM2, NCBP1, SLC4A7, AP2M1, ATP6AP1, SIX4, ATP6V0C, EPM2A, CHST4, MUC12, ITLN1, KLHL13, AGAP2, HSPD1, OR51B5, NAT10, NCOA4, NXF1, GNL3, ARHGEF7, TAF1, HAS2, ALDH18A1, VDAC2, TDG, CRKL, U2AF2, CFL1, THBS1, CAPN8, UBA52, CTCF, TGIF2, RPS27A, TNKS, TARDBP, DHX38, NMRK1, RAB5C, KMT2E, ITGB1, RAVER1, IGF1R, PTAR1, ANGEL2, CALM1, WDR12, DBF4, MET, WEE1, NR6A1, TRA2A, SLC4A8, DDX46, FABP4, RARG, SLC4A4, RPL7, SMC4, KIRREL2, TOPBP1, METAP2, KIFC3, PAPSS1, COLEC10, TPR, PACSIN3, WWTR1, CLTA, KIF18A, CNOT7, SNRPB, WNT7A, STYX, RAP1A, RAB6A, IK, KLC3, GINS1, MAP3K8, PHF5A, HDAC3, NCBP2, ZNF496, RAE1, RTF1, ANK3, GNRHR, ILF3, GTF2F1, MED14, NUP214, SNRNP200, RAD50, VEGFB, ADIPOQ, ITGA2B, CCAR1, CLSPN, PAFAH1B2, SLC35E3, SRC, SUPT6H, INTS4, MYC, PAEP, USP5, COPS8, CAPZB, WDR46, SERPINA3, COPZ1, MED26, P2RY14, SUPT16H, CDC7, ATP2B1, PGRMC1, PRKD1, EIF4A3, ARL3, CALCOCO2, ATP5MF, NAE1, SPSB1, CLNS1A, WFIKKN1, NUP98, NFE2L2, PRPF6, BRD2, ERBB2, GRB2, EIF2AK4, SMARCC1, PSMC3, PRODH, FASLG, HTR1F, PKD1L2, ARPC4, SRSF4, LASP1, E2F3, PHF3, BUB1B, HNRNPM, PDE3B, MED11, OR4K17, DDB1, CDC45, SLIRP, F13B, E2F8, RARB, CDK18, NFKBIA, PBX1, AKR1B1, SLIT2, TTC27, BIRC6, DTL, RAC1, RPL35, SP1, MAPRE1, COPS5, PRMT8, ELOB, RDH5, AMD1, KYAT1, HBM, ATP7B, EIF4E, ACOX2, COL6A5, MTREX, NEDD1, KPNB1, RNF40, PPHLN1, BCAR1, DDX27, PRMT1, COPB2, USP9X, WSB2, EREG, ALDOA, PGLYRP2, GRM4, MAGEB10, RBMXL2, EIF4G2, SART3, CHEK1, STARD8, TBL3, OXA1L, VPS4B, HNRNPA0, ZRSR2, DHX30, ACLY, UBE2L3, NPY2R, GOT1L1, PIPOX, PSMC2, RALY, RUVBL2, FBXO32, CTHRC1, SLC39A10, SEC62, EEF2, SMARCB1, STK11IP, BACH1, DPP10, MED30, NAT14, TOP2A, COPS3, WDR43, RPS21, CDH16, CDC37, BAP1, LIMS1, HUWE1, PPP6C, PSMD12, PPARGC1A, BOP1, RAB3GAP2, ISG20, PNN, MACROH2A1, RAB27A, PPDPF, SYT4, RBM22, CCT3, SCAP, PSAT1, KDM4C, SPHK1, JADE1, RBPJ, DDX3X, ATP2A2, XRCC6, CHD8, CNBP, EIF3A, CMTR1, SLC2A4RG, ITGAV, OPRM1, GBP2, TPX2, YBX1, NUTM2A, NOL11, PPP1CB, TM2D2, SP100, BRCC3, GABRP, MED23, DLG5, RPS6KL1, KIF14, PAX3, GPR83, SAFB, KDM2A, ACOT12, PPARG, XRCC2, DDX51, KCTD10, CSRNP3, INPP4A, ALYREF, GLS, ANKRD42, ATR, COPG1, CS, NIFK, KIF20B, AQP4, YY1, MCL1, BRD4, COPA, PLK1, SETD1A, PLXDC2, RBL2, BCLAF1, NSD1, KIF1A, USP7, DDX18, TRRAP, CXCR6, PSMC1, BHLHE40, ACTL6A, RPP40, HSF1, LRRC4B, TEAD1, ABCD3, ILF2, FRMD1, DHX15, ECI2, CD300C, CACNA1D, PBX2, C1QL1, COPS2, RAB10, MED12, FRMD5, RRM1, KEAP1, RAD51, HEYL, DHX8, RRP9, CREBL2, SMAP2, C11orf24, NASP, CYP3A5, CHAF1B, NTSR1, MALT1, SAMD4B, DDX21, PI4KA, TSPAN6, TUBB, CXCL2, HNRNPC, DDX41, TAF3, ITSN1, ACTL6B, MCRS1, WDR36, HNRNPAB, MSL3, FBXO5, MYOCD, DHX9, PSMD2, EVI2B, RAB7A, SMG1, ADRM1, SUSD1, HNF4A, WDR86, ADAMTS10, CCND1, MRTFB, VPS28, ABTB1, ZAP70, EWSR1, RRAGB, SRSF1, MAP3K12, LTK, HTR2A, PROCR, SRSF9, PAK1IP1, RRM2, RFC5, SLA2, NFIB, UNC45A, PSMD14, FAU, WDR70, E2F5, MYBL1, DDX42, MED1, SOX30, BCL2L1, DDX23, NPR2, SF3A1, MYH9, SDSL, GTF3C2, RACK1, SMURF2, AZGP1, PIK3C3, NRAS, NUP54, RAB3GAP1, NUTF2, NLGN4X, SERPINI1, FBXO11, CDC14B, WIF1, PATZ1, MFGE8, ADAR, UBA3, UBR5, RBM25, PDE8A, JAK3, NACC2, SCD, CCT7, MSI2, RAB38, MED15, POLR2B, EPOR, INPPL1, UBE2S, MELK, PRKDC, KIF7, NPM1, ALDOC, ST7, GPS1, NEIL2, RBBP4, PARL, MCM6, PPIL2, CCT2, APC, ADRB3, SGCA, ARHGAP11A, PPME1, SLC1A3, SERPINB5, UBL5, TCF7L2, XPOT, DDX49, AKR1C3, EIF2AK1, CWC22, UTP15, RIT2, LRRC69, CXADR, KANSL3, KIF22, TCERG1, ITGAL, CAND1, NUCLEOLIN, NAA10, TNIP1, DLST, DLK1, SF3B6, PTBP3, TFDP1, PSMA6, RBM42, CYP4F22, RHOBTB3, BAG6, MMS22L, LRRC59, FLII, RCC1, MOK, USF2, NNT, RELA, IQGAP1, HSF4, CDC40, ECT2, VCP, ZNF207, LONP1, GPC6, DBR1, TFRC, MOG, DNM2, RNF123, USP33, MAD2L1, CENPE, SSRP1, PRDX1, CENPA, CEP43, PDE6D, FZD4, GCK, FTSJ3, RPL14, KIF11, WNT9A, DARS1, PICALM, KLF16, DDX17, AFG3L2, TONSL, PSMC4, PNPLA6, PSMA3, DUT, NDRG3, COCH, TRAIP, TAX1BP1, CA7, NCKIPSD, RAD21, HRAS, MAP3K6, GADD45A, COL9A3, HSPE1, NPAT, LRFN2, MAP2K5, RHOG, LANCL2, PRKCI, UBTF, ZNF397, CCNYL1, TTC12, ABCE1, HOXC9, SP3, SPO11, TMEM68, NCKAP1, GABBR2, ZZZ3, MCM4, AMBRA1, NR1D1, WRAP53, BLCAP, DAG1, SRSF3, SHC1, CLP1, ACCS, RPS15A, ACTR6, YAP1, FDXR, SRSF11, AURKB, KHSRP, USP39, POLK, GAB1, HSPA8, PAF1, RPS16, FLT4, PWP2, CCNL1, EIF3H, CR1L, HELZ, WDR75, CEBPZ, NEDD8, PHF11, BTF3, TBC1D10B, FGF10, AMT, TULP4, SMC1A, CCNL2, AHCYL1, SF3B1, C6, SF3B4, HOXB6, RPA2, ATP1A4, USPL1, ATAD1, PKM, TEAD3, TRPM7, CHAF1A, ZNF638, MYBBP1A, FXYD5, ATG9A, KLRG2, POLR2A, ATP1A1, POLA1, RBX1, SLAMF7, SLTM, ANKFY1, CLCN3, MGARP, DYNC1I2, HNRNPU, DCAF1, RECQL5, KCNMB3, RBM15, MPRIP, GNB2, ITGB6, SUDS3, EIF2B3, ANGPTL4, CCND2, EIPR1, TAPBPL, NCOR1, AAMP, DHX36, PDE2A, SF3B2, PPP2CA, CYP4F2, SFPQ
Column: 41467_2019_11452_MOESM13_ESM.xlsx-Sheet1-CountSig
Caption: in the Redox subtype. We then mined siRNA data from Project DRIVE and identified 1**10**  Supplementary Data 10

Genes (9): TP53, KEAP1, NFE2L2, RB1, CDKN2A, PIK3CA, NOTCH1, APC, PTEN
Column: 41467_2019_11452_MOESM5_ESM.xlsx-Mutation_Enrichment-Symbol
Caption: 3884 losses in 666 regions, consistent with the findings observed by TCGA (Supplementary Fig. **2**)  Supplementary Data 2

Genes (11): SFTPA1, ACYP2, APCS, OPTC, SFMBT1, COL14A1, KANK1, MZB1, PRICKLE2, AOC3, MUC2
Column: 41467_2019_11452_MOESM11_ESM.xlsx-Redox_Lower_Enrichment-GO_Biological_Process_2017_Genes
Caption: these observations, we used a pathway enrichment approach combining Enrichr and MSigDB (Supplementary Data **8**)  Supplementary Data 8

Genes (39): LCN2, UGT1A7, LTF, ADH7, S100A12, CYP2S1, SERPINB13, MMP9, CBR3, ZNF33A, ELANE, AGR2, CBR1, ELN, G6PD, GSTA1, ALDH1A1, CDA, AZU1, NAMPT, KRT33B, PAXIP1, GCLC, MGST1, PRICKLE2, RNASE3, ME1, CEACAM5, DEFA3, CTSG, SERPINB2, BPI, GBP6, SPRR1A, PADI4, PIGR, PGLYRP1, AKR1B15, MPO
Column: 41467_2019_11452_MOESM11_ESM.xlsx-Mixed_Lower_Enrichment-GO_Biological_Process_2017_Genes
Caption: these observations, we used a pathway enrichment approach combining Enrichr and MSigDB (Supplementary Data **8**)  Supplementary Data 8

Genes (66): S100P, SFMBT1, ALOX5AP, IGLL1, TOE1, FKBP11, LTF, OR11G2, HIF1AN, CTSG, DEFA1, AGER, PADI4, CACHD1, CEACAM8, SFTPA1, MPDZ, AGR3, PRICKLE2, RETN, DEFA3, OPTC, AZU1, MZB1, OR5B17, MSL1, S100A12, EPX, MUC1, CRISP3, CTSH, MUC2, ELANE, AGR2, ANXA3, CAMP, CLC, LCN2, ZNF280C, KANK1, PRTN3, NAPSA, BPI, MPO, ACYP2, ACBD6, ILDR1, SEC11C, SFTPB, MNMIP1, APCS, MMP9, S100A9, CD53, AOC3, KIF14, CA3, PADI3, ADH1A, LRP2, S100A8, ADH1C, AQP1, MNDA, ADH1B, MLPH
Column: 41467_2019_11452_MOESM12_ESM.xlsx-Inflamed_Higher_Enrichment-Unnamed_1
Caption: (Wilcoxon rank-sum test, ±1.5 fold-change, Padj ≤ 0.05), including MPO, DEFA1, DEFA3, LTF, ELANE, MMP**9**  Supplementary Data 9

Genes (59): UGT1A6, JUP, MAP1B, DSC3, POLD3, CBR3, RTKN, ADH7, DSP, MDK, GSTM4, PIR, AKR1C1, UBXN7, CES1, AKR1B10, ZFAND3, TPD52L1, INTS9, CBR1, CHRAC1, FAM43A, GSTM2, UGDH, AKR1C3, IGF2BP2, SERPINB5, TXN, TXNRD1, LYPD3, UGT1A4, SRXN1, OR13C9, UGT1A10, GSTM5, PSAT1, IGF2BP3, UGT1A7, GCLC, NQO1, GSTM3, PKP1, AKR1C2, UCHL1, ALDH3A1, PKLR, AKR1B15, GSTM1, ME1, PFN2, DDA1, TLR5, OR13C2, PTGR1, VSNL1, GCAT, ALDH3A2, ABCC1, GPX2
Column: 41467_2019_11452_MOESM12_ESM.xlsx-Inflamed_Lower_Enrichment-Unnamed_1
Caption: (Wilcoxon rank-sum test, ±1.5 fold-change, Padj ≤ 0.05), including MPO, DEFA1, DEFA3, LTF, ELANE, MMP**9**  Supplementary Data 9

Genes (94): TP63, ALDH3A2, GCLC, GSTA2, CALML3, LYPD3, F3, SLC3A2, GSTM4, RTKN, IGF2BP2, KRT6A, ALDH1A1, MAP1B, KRT2, UGT1A6, GSR, UGDH, ABCC1, JUP, KRT76, TM9SF1, ME1, GSTA1, AKR1C3, ZFAND3, KRT3, NAMPT, SERPINB5, CD9, POF1B, UBXN7, GPC1, TFRC, GPX2, GBP6, UGT1A7, GSTM3, DSP, UGT1A10, MGST1, AKR1B10, TPD52L1, PIR, AKR1C2, KRT6C, VSNL1, TALDO1, FAM43A, NQO1, PFN2, GCLM, USP47, DSG3, KRT6B, PCYT1A, AKR1B15, PKP1, TLR5, CBR1, IGF2BP3, INTS9, SLC1A5, GSTM5, ALDH3B1, NHERF1, GSTM2, ADH7, G6PD, PGD, CKMT1A, POLD3, UCHL1, CES1, PAXIP1, DSC3, GSTM1, OR13C9, UGT1A4, TXNRD1, AKR1C1, SERPINB13, SRXN1, CBR3, ZBTB8A, PTGR1, KRT75, ALDH3A1, TXN, SPRR1A, SPP1, DDA1, OR13C2, PSAT1
Column: 41467_2019_11452_MOESM12_ESM.xlsx-Redox_Higher_Enrichment-Unnamed_1
Caption: (Wilcoxon rank-sum test, ±1.5 fold-change, Padj ≤ 0.05), including MPO, DEFA1, DEFA3, LTF, ELANE, MMP**9**  Supplementary Data 9

Genes (58): CAMP, UGT1A7, CEACAM5, ME1, UGT1A6, TM9SF1, NAMPT, ADH7, SERPINB13, GSTA2, RNASE3, MGST1, ELN, CYP2S1, AGR2, CBR3, PRICKLE2, PGLYRP1, GCLC, G6PD, KRT33B, ELANE, CBR1, AKR1B15, OR11G2, KRT31, RETN, BPI, KRT40, DEFA3, ALDH1A1, DEFA1, PIGR, ZNF280C, MPO, SPRR1A, SERPINB2, GBP6, CDA, S100A12, LCN2, AZU1, ILDR1, LTF, MPDZ, ZNF33A, CEACAM8, SRXN1, CRISP3, PLEKHG3, GSTA1, PAXIP1, PADI4, CTSG, PGD, EPX, MMP9, LYZ
Column: 41467_2019_11452_MOESM12_ESM.xlsx-Mixed_Lower_Enrichment-Unnamed_1
Caption: (Wilcoxon rank-sum test, ±1.5 fold-change, Padj ≤ 0.05), including MPO, DEFA1, DEFA3, LTF, ELANE, MMP**9**  Supplementary Data 9

Genes (77): A1BG, APOA4, C4A, COL14A1, ANXA3, CA3, KDSR, HSD17B7, HLA-DRB1, SERPINF2, HRG, AHSP, COQ3, SPTB, A2M, TNXB, AMBP, SERPINC1, FBLN5, SCFD2, KNG1, HBA1, FAM9B, SFMBT1, PPIL2, HSPB6, TF, SCGB1A1, EPB42, PRIM1, CACHD1, PLEK2, ZNF260, OGN, ATP6V1H, KANK1, MTOR, AHSG, DMXL2, CA1, APOA2, APOL3, MUC2, MNMIP1, C3, SYTL2, APOC2, HBA2, CP, APCS, CPA3, PRELP, APOB, AFM, AZGP1, CFB, RARS2, APOC1, PROM2, HBB, CA2, PZP, HPX, GPX3, TTC39C, POFUT3, ZNF467, VPS13A, ALB, SLC4A1, HBG1, SPTA1, HBD, TTR, ANK1, SNCA, HBG2
Column: 41467_2019_11452_MOESM12_ESM.xlsx-Rdx_A_Higher_vs_Rdx_B_Enrich-Unnamed_1
Caption: (Wilcoxon rank-sum test, ±1.5 fold-change, Padj ≤ 0.05), including MPO, DEFA1, DEFA3, LTF, ELANE, MMP**9**  Supplementary Data 9

Genes (138): CA1, ACYP2, CACHD1, SYTL2, C3, HSPB6, MRC1, WDR91, HLA-DQA2, ADH1B, AOC3, TPPP3, FBLN5, PRICKLE2, SELENBP1, ADH1A, SOD3, COTL1, SFMBT1, HPR, CD53, PZP, IFI30, ME3, FUCA1, FTL, CLIC3, TTC39C, CAVIN1, CPVL, HLA-DRB5, CCDC13, AQP1, ADH1C, COL6A6, TOE1, SLC4A1, AGER, SEC11C, HLA-DQB1, SFTPA1, HBA1, MZB1, MUC1, HSD17B7, APCS, APOA1, TMF1, DDAH1, OPTC, ZNF467, KRT7, CEP152, CYB5A, ARRB1, ACBD6, CAV1, DES, HLA-DRB3, CAPS, HLA-DPB1, CA3, ZNF462, SMAD3, FAM9B, COL14A1, APOC2, HBB, HBG1, HP, BCAM, HLA-DRB1, AGR2, HLA-DPA1, MGP, AGR3, EHD2, PECAM1, EARS2, MRPS30, VPS13A, APOC1, MFAP4, CTSS, PROM2, CTSH, ALB, HLA-DMB, CLCNKB, NAPSA, PLEKHM3, CTSZ, AIF1, ATP6V1H, KIF1A, FBP1, SAMHD1, APOA2, AK1, ACE, OGN, GIMAP1, PIGR, TPSAB1, MMRN2, TGM2, CD74, SPEF2, ALPL, HLA-DRA, CTSD, FHL1, TMT1A, SERPINA1, ANK1, NPC2, CAVIN2, PDLIM2, CA2, LPCAT1, HBG2, KANK1, HBD, MUC2, PLEK2, ABCA3, SFTPB, TNXB, A2M, COQ3, SFTPD, HLA-DQA1, SULT1A1, AHSG, FABP4, AFM, SERPINA6, ASAH1
Column: 41467_2019_11452_MOESM12_ESM.xlsx-Inflamed_B_Higher_Enrichment-Unnamed_1
Caption: (Wilcoxon rank-sum test, ±1.5 fold-change, Padj ≤ 0.05), including MPO, DEFA1, DEFA3, LTF, ELANE, MMP**9**  Supplementary Data 9

Genes (47): LYZ, MPDZ, CEACAM8, S100A8, CYP24A1, ANXA3, MT1X, S100A2, CAMP, MLPH, PRTN3, AZU1, MMP9, S100A9, DMXL1, ILDR1, S100A12, EPX, MT1E, MPO, ITGB6, PADI3, S100P, CRISP3, BPI, CTSG, ZNF280C, ELANE, MNDA, RNASE3, HIF1AN, LTF, MT1A, DEFA3, MT1F, CDA, OR11G2, LCN2, ACYP2, PGLYRP1, PADI4, KIF14, LAMC2, PRICKLE2, MT2A, DEFA1, RETN
Column: 41467_2019_11452_MOESM12_ESM.xlsx-Inflamed_A_Higher_Enrichment-Unnamed_1
Caption: (Wilcoxon rank-sum test, ±1.5 fold-change, Padj ≤ 0.05), including MPO, DEFA1, DEFA3, LTF, ELANE, MMP**9**  Supplementary Data 9

Genes (103): XPC, TBK1, SF3A3, POFUT1, TMEM14C, UBQLN4, EIF3L, FCGR1A, NPM1, MBNL2, EIF3B, CLASP1, SRSF5, CDK2, PIN1, SNRPA, NTPCR, LY75-CD302, ARL6IP4, STAT5A, DUSP11, TATDN1, VPS72, RABAC1, PPP1R11, RTCA, EIF3E, CCDC25, RBM12, MTAP, C1orf35, DDX56, ACOT13, IPO4, DTYMK, TCF7L2, PSMA2, RPS12, OGFR, TRMT112, BTRC, NUDT14, SKOR1, DNAH3, EIF4G2, VIPAS39, GNG5, CHRAC1, RALYL, PSMB4, EPN2, PDE5A, OGA, NHLRC2, TXLNG, CAMK1, LRRC47, SNRPB, HGFAC, NOL10, NOC3L, PSMD12, NDUFB7, UBFD1, CCNB1, MAD1L1, TPMT, ERI3, EIF3H, VPS28, GET4, MRPS35, DDX27, UBE2F, INTS1, PPP5C, KIF3C, PHF5A, DFFA, GSTM5, KIF4A, ACIN1, LZIC, PSMA1, RPS28, BRD4, EIF3F, GEMIN4, PIK3AP1, JPT1, COPS5, ELF1, C16orf96, ARFGAP2, NUP58, DDX3Y, GRID2IP, YTHDF1, HYPK, SHFL, CCDC12, VBP1, SSBP1
Column: 41467_2019_11452_MOESM9_ESM.xlsx-KEAP1_protein-protein_corrs-Symbol
Caption: We assessed this concordance in our cohort by intersecting RNAseq and proteomics identifications, yielding 4**6**  Supplementary Data 6

Paper: PMC6687710
